Gene lists read by software from the paper's tables and supplementary files (Rummagene). Names were converted to human gene symbols, whatever the organism studied; row order is not kept.

Genes (7): CREBBP, GLI3, PRKD1, SKI, DMAC1, DNMT3A, COA1
Column: jci-132-149904-s031.xlsx-S19_SummaryEpigen-Gene
Caption: Supplemental tables 11-22

Paper: PMC8759790
